Paper: PMC11489208
Gene lists read by software from the paper's tables and supplementary files (Rummagene). Names were converted to human gene symbols, whatever the organism studied; row order is not kept.

Column: 12282_2024_Article_1627.nxml-Table_2-Gene
Genes (10): ABHD11, DDX39A, G3BP2, GOLM1, HR, IL1R1, MMP11, PIK3R1, SNRPB2, VAV3
